Paper: PMC9986671 (part 12 of 57)
Source: Rummagene, which extracts columns of genes from supplementary tables. Genes are given as human symbols even where the study used another organism, and not in the table's order.

Column: 41598_2023_30892_MOESM3_ESM.xlsx-GSE5281-Unnamed_591
Caption: infection (Fig. 1a and Supplementary 1). Pathway Analysis of upregulated genes showed AGE-RAGE and p5**3**  Supplementary Information 3
Genes (27): ARHGDIA ASPSCR1 DHX35 DNAJC18 EIF2B1 ENOX1 GPBP1L1 GRHPR ILF3 IMMT LCA5 LZTFL1 MAZ MDH1 PARPBP PLCXD3 POLR1F PRMT1 PROSER2 RETREG3 RNF141 RSF1 SLC25A37 SLC40A1 SREK1 TRMT1 UGGT1

Column: 41598_2023_30892_MOESM3_ESM.xlsx-GSE5281-Unnamed_592
Caption: infection (Fig. 1a and Supplementary 1). Pathway Analysis of upregulated genes showed AGE-RAGE and p5**3**  Supplementary Information 3
Genes (27): ADNP ANKRD13C ARHGAP30 ASCC2 ATP5MC3 CCDC57 CHMP1B DLG4 DNAJC16 EMC3 EMC7 FAM161A FER FOXO3 GK GTF2H1 HCFC1R1 JPT1 KLF7 LSM12 MIER2 P4HB RAB31 RETSAT SLC25A32 ZDHHC13 ZNF764

Column: 41598_2023_30892_MOESM3_ESM.xlsx-GSE5281-Unnamed_593
Caption: infection (Fig. 1a and Supplementary 1). Pathway Analysis of upregulated genes showed AGE-RAGE and p5**3**  Supplementary Information 3
Genes (28): ARSK CFLAR DLG2 EIF2S1 EMC4 FAM161B FMNL3 FOXO1 GTF2B IRF2BPL ITFG2 KAT6A KIF18B MEAF6 METTL9 NARS2 NFASC PABPC1L RETREG2 SEC11A SNRPA SPATS2 STAT1 TNPO2 TTC9C VIPAS39 XPO5 ZSCAN2

Column: 41598_2023_30892_MOESM3_ESM.xlsx-GSE5281-Unnamed_594
Caption: infection (Fig. 1a and Supplementary 1). Pathway Analysis of upregulated genes showed AGE-RAGE and p5**3**  Supplementary Information 3
Genes (28): ACSF2 ADSS2 AXIN2 CCDC25 COPE DLG4 DLG5 DYM EMC7 GTF2H3 H2BC5 KLF6 LCLAT1 MTX2 NOM1 NUCLEOLIN OASL OAZ1 P4HB PAXBP1 PSENEN PTPN14 RHOB SAV1 STAT2 TMEM41A VIRMA ZFYVE27

Column: 41598_2023_30892_MOESM3_ESM.xlsx-GSE5281-Unnamed_595
Caption: infection (Fig. 1a and Supplementary 1). Pathway Analysis of upregulated genes showed AGE-RAGE and p5**3**  Supplementary Information 3
Genes (26): BICRA CBR4 CCNI CDC14B COQ4 DTWD1 GLT8D1 GUCD1 KLF5 LRP12 LSS MAN2B2 NFKBIB OXR1 PARP3 POLR2K PUS1 RAB11A SLC25A36 SNX9 SOCS3 STAT3 TNPO3 TUBB4B ZNF281 ZNF318

Column: 41598_2023_30892_MOESM3_ESM.xlsx-GSE5281-Unnamed_596
Caption: infection (Fig. 1a and Supplementary 1). Pathway Analysis of upregulated genes showed AGE-RAGE and p5**3**  Supplementary Information 3
Genes (27): ALG13 ATXN1 BBS12 CLASRP DLG1 DOCK4 ERP29 FCHSD2 FGFR1 GLRB IDI1 LMLN MAEA P2RX7 PAAF1 PARP2 RAB11B RAB11FIP3 RFX1 SAMD4B SENP5 SLC35A2 SPG21 TXNDC11 UBR4 VTI1A WDR12

Column: 41598_2023_30892_MOESM3_ESM.xlsx-GSE5281-Unnamed_597
Caption: infection (Fig. 1a and Supplementary 1). Pathway Analysis of upregulated genes showed AGE-RAGE and p5**3**  Supplementary Information 3
Genes (26): APMAP ATP5MK ATXN7 BBIP1 CCNC COA6 DNAJA3 DOCK5 GAPVD1 KLF6 LIG3 LRP10 LRPPRC PI4KA PPIL2 PPP2R5E RBL1 RIMKLB RPUSD3 SLC31A1 SNRPE SPCS1 UBR3 ULK4 USP31 ZMAT2

Column: 41598_2023_30892_MOESM3_ESM.xlsx-GSE5281-Unnamed_598
Caption: infection (Fig. 1a and Supplementary 1). Pathway Analysis of upregulated genes showed AGE-RAGE and p5**3**  Supplementary Information 3
Genes (26): ABCD3 CASP6 CLSPN DDAH2 EIF4A3 FRA10AC1 GATAD2B HDHD3 HNRNPH3 MICAL2 MZT1 NFKBIB NFKBIE PAPOLA PTGES3 RFC5 RNGTT SETX SREK1 TLL2 TMEM101 TUG1 UBR2 VAPA ZDHHC7 ZNF664

Column: 41598_2023_30892_MOESM3_ESM.xlsx-GSE5281-Unnamed_599
Caption: infection (Fig. 1a and Supplementary 1). Pathway Analysis of upregulated genes showed AGE-RAGE and p5**3**  Supplementary Information 3
Genes (27): ADNP ARF4 BCOR CHP1 CYB5D2 GATAD2A GPSM2 HSPBP1 IMPDH2 INTS7 KDM5A MLH1 MPND NDUFA13 NME1 RFC3 SACK1D SCAF4 SLC35A3 SNAPC3 SND1 SOCS7 TMEM108 TMEM9 TRPC4AP TSEN15 TXNDC12

Column: 41598_2023_30892_MOESM3_ESM.xlsx-GSE5281-Unnamed_600
Caption: infection (Fig. 1a and Supplementary 1). Pathway Analysis of upregulated genes showed AGE-RAGE and p5**3**  Supplementary Information 3
Genes (27): ADAT2 AIG1 ARF1 AVPI1 BRPF3 CBLN4 CCAR2 CDADC1 CEP152 CXCL1 DHX29 DNAJA3 GCC2 H1-2 KLHDC10 LZTFL1 MCTP1 NDUFA12 NSD3 RPUSD4 SCAMP3 SELENOW SNRPC TMEM109 TPR TTLL5 USP36

Column: 41598_2023_30892_MOESM3_ESM.xlsx-GSE5281-Unnamed_601
Caption: infection (Fig. 1a and Supplementary 1). Pathway Analysis of upregulated genes showed AGE-RAGE and p5**3**  Supplementary Information 3
Genes (26): CBX5 CCAR1 EML4 GLOD4 IRF2BPL LYRM7 MAPK9 NETO1 PACRGL PLEKHG2 POC5 RAB11B RCOR3 RGCC SCYL1 SLC39A3 SNRPA TPRKB UBR5 UMODL1 USP30 USP31 ZDHHC24 ZDHHC7 ZNF33B ZWILCH

Column: 41598_2023_30892_MOESM3_ESM.xlsx-GSE5281-Unnamed_602
Caption: infection (Fig. 1a and Supplementary 1). Pathway Analysis of upregulated genes showed AGE-RAGE and p5**3**  Supplementary Information 3
Genes (25): AKAP5 BET1 CCDC126 CCNT1 CTH DNAJA1 EID2 FKBP5 KLF12 LRRTM1 MEN1 NFIC NME7 POLK RAB6A RFC1 SNAPC5 STK24 TIMELESS TXNDC15 TXNDC17 UGP2 UQCC3 USP32 ZSCAN9

Column: 41598_2023_30892_MOESM3_ESM.xlsx-GSE5281-Unnamed_603
Caption: infection (Fig. 1a and Supplementary 1). Pathway Analysis of upregulated genes showed AGE-RAGE and p5**3**  Supplementary Information 3
Genes (26): ABCC1 CSE1L DBI ELP1 GGPS1 GLYR1 JKAMP KDM6A LEPROTL1 MAP2K5 MATR3 NFX1 NONO PBLD POLR3A RBM6 RPLP0 SENP7 SLC35B4 SPCS2 SPPL2A TLE4 ZDHHC3 ZDHHC4 ZFYVE16 ZNF655

Column: 41598_2023_30892_MOESM3_ESM.xlsx-GSE5281-Unnamed_604
Caption: infection (Fig. 1a and Supplementary 1). Pathway Analysis of upregulated genes showed AGE-RAGE and p5**3**  Supplementary Information 3
Genes (25): AATF ABCC1 ATP5MC1 CBX1 CWC25 HES1 HEXA HNRNPH3 KBTBD6 KIAA0513 MCU OSBPL9 POLR3C PSME3 RAB2B SECISBP2L SPRED2 TP53RK TRMT6 TXNDC17 UBE2D3 USP42 USP48 ZCCHC7 ZNF721

Column: 41598_2023_30892_MOESM3_ESM.xlsx-GSE5281-Unnamed_605
Caption: infection (Fig. 1a and Supplementary 1). Pathway Analysis of upregulated genes showed AGE-RAGE and p5**3**  Supplementary Information 3
Genes (25): AKIP1 ALDOA CCDC28A COQ6 CUL5 DBP DESI2 DNAJA3 EIF2B4 EMG1 HAUS5 KRABD5 LAMTOR2 MEAK7 NFE2L2 NR6A1 PCSK4 PQBP1 PTGIS S100PBP SNAPC5 SOX1 USP8 ZDHHC4 ZMYND8

Column: 41598_2023_30892_MOESM3_ESM.xlsx-GSE5281-Unnamed_606
Caption: infection (Fig. 1a and Supplementary 1). Pathway Analysis of upregulated genes showed AGE-RAGE and p5**3**  Supplementary Information 3
Genes (25): ABCC5 ASXL2 BRI3 CAPZA1 CASP8 CCNL1 CDC50A COA3 EEA1 EMC3 H2AZ1 HAUS2 HEMK2 IMMP2L OSBP POMT2 PWP2 RBM3 SOX4 TATDN1 TBL1X TLE3 UQCRC1 UXT ZMAT3

Column: 41598_2023_30892_MOESM3_ESM.xlsx-GSE5281-Unnamed_607
Caption: infection (Fig. 1a and Supplementary 1). Pathway Analysis of upregulated genes showed AGE-RAGE and p5**3**  Supplementary Information 3
Genes (25): AKIRIN2 AKTIP ARL6IP6 ATP6V0E2 CDK2AP1 COX4I1 CUL3 DHX15 EME2 FLCN FLOT1 GBA2 KPNA6 MAP2K1 NBR1 NOA1 PARK7 PDE4D PPP2R5B RPRD1B SEC62 SELENOO TUBA1C VPS41 ZNF721

Column: 41598_2023_30892_MOESM3_ESM.xlsx-GSE5281-Unnamed_608
Caption: infection (Fig. 1a and Supplementary 1). Pathway Analysis of upregulated genes showed AGE-RAGE and p5**3**  Supplementary Information 3
Genes (26): ABT1 ACAD10 BPTF BZW2 CAPZB CCNL1 CHTOP CTPS1 DBP DNM1 FKBPL GPSM3 INSIG1 LCMT1 LPIN2 POLR1A PXMP4 RAB18 RETSAT REV3L RPS15 RSL1D1 SPATS2 TRAPPC12 TUBA1B ZNF689

Column: 41598_2023_30892_MOESM3_ESM.xlsx-GSE5281-Unnamed_609
Caption: infection (Fig. 1a and Supplementary 1). Pathway Analysis of upregulated genes showed AGE-RAGE and p5**3**  Supplementary Information 3
Genes (27): ANKRD12 ARAP2 CTNNB1 DRG2 DYNLRB1 EIF2B3 GOLGA2 HIBCH KLHDC3 KPNA4 LANCL2 MEAF6 MPZL1 MYRIP NIPBL NUP42 POLH RALGAPA1 RBL2 RPL10A SCAF11 SEC63 SRRM4 SUMO1 TRAPPC11 TSEN54 UTP14A

Column: 41598_2023_30892_MOESM3_ESM.xlsx-GSE5281-Unnamed_610
Caption: infection (Fig. 1a and Supplementary 1). Pathway Analysis of upregulated genes showed AGE-RAGE and p5**3**  Supplementary Information 3
Genes (27): BRWD1 CBX5 DNM1L DNM3 ENTPD5 FOXD1 GOLGA5 IPO7 KDM6A KDM6B MCM4 MRPL18 NDUFA10 PCP4L1 PHKB PLAUR PPIL3 PSMD6 RBL1 RLF RPLP2 SP110 TMEM38A TRIP12 USP2 ZFP1 ZNF688

Column: 41598_2023_30892_MOESM3_ESM.xlsx-GSE5281-Unnamed_611
Caption: infection (Fig. 1a and Supplementary 1). Pathway Analysis of upregulated genes showed AGE-RAGE and p5**3**  Supplementary Information 3
Genes (26): AIP AXIN2 COPS4 CPSF1 CWC25 DGCR2 DNAJC9 FAM216A IMP3 KAT5 MAPK1IP1L MYNN NFYB NSMCE2 PRPF31 RETREG2 SCYL1 SLC25A42 SLC35B3 SLC35H1 STARD3NL TGFBR3 THRAP3 TRAPPC13 VPS26C ZSCAN2

Column: 41598_2023_30892_MOESM3_ESM.xlsx-GSE5281-Unnamed_612
Caption: infection (Fig. 1a and Supplementary 1). Pathway Analysis of upregulated genes showed AGE-RAGE and p5**3**  Supplementary Information 3
Genes (24): ABCC1 ACAD9 ACSL6 AZI2 CCDC28A COPE COPS3 DCN DYRK1A FTH1 GMPR2 HDAC4 KLF11 KPNA2 MIF MLH1 MRPL17 NCK1 NSUN5 ORC4 SLC35B4 TMEM8B TRIP13 UQCC1

Column: 41598_2023_30892_MOESM3_ESM.xlsx-GSE5281-Unnamed_613
Caption: infection (Fig. 1a and Supplementary 1). Pathway Analysis of upregulated genes showed AGE-RAGE and p5**3**  Supplementary Information 3
Genes (25): CERT1 COPS6 CRLS1 ETFDH GCAT GNPAT H2AZ1 HDAC10 KSR1 MACROD1 MEF2A MINK1 MRPL14 MTUS2 NACC1 NOM1 NSUN2 PALLD PPP2R5C RAB11B RAB1A RPS6KA2 SLC25A44 TAP1 TOMM5

Column: 41598_2023_30892_MOESM3_ESM.xlsx-GSE5281-Unnamed_614
Caption: infection (Fig. 1a and Supplementary 1). Pathway Analysis of upregulated genes showed AGE-RAGE and p5**3**  Supplementary Information 3
Genes (25): ARAP1 ARF6 ARFIP1 CDH13 COMMD4 EIF2S1 FCF1 FCHSD2 GOLT1B GTF2F1 HCFC1R1 HDAC2 HES6 KBTBD3 KPNA3 LACTB2 MRPL12 PAPOLA PYCR3 SLC6A11 SLC7A6OS SZT2 TOB2 UBR5 VEZF1

Column: 41598_2023_30892_MOESM3_ESM.xlsx-GSE5281-Unnamed_615
Caption: infection (Fig. 1a and Supplementary 1). Pathway Analysis of upregulated genes showed AGE-RAGE and p5**3**  Supplementary Information 3
Genes (27): ATP5MC1 ATP5PB COPS5 COQ4 DBF4 FAM91A1 FH G2E3 GABARAPL2 GIGYF2 KAT7 KLF16 LAP3 MAPK8IP2 NBR1 NOSIP PLEKHH3 PPP1R3D PSAP RABEP1 RBMS1 RPS15 SLC25A46 SMARCAD1 TRAPPC12 U2AF1L4 ZWILCH

Column: 41598_2023_30892_MOESM3_ESM.xlsx-GSE5281-Unnamed_616
Caption: infection (Fig. 1a and Supplementary 1). Pathway Analysis of upregulated genes showed AGE-RAGE and p5**3**  Supplementary Information 3
Genes (25): CD2BP2 CDH11 CDPF1 COPS2 CRELD1 CSNK2A1 CTNNB1 CWC25 DIAPH1 DOCK2 DVL2 EIPR1 HADH HLA-E HS2ST1 KLF16 LEMD3 MYLIP OAZ2 RBL2 RIPOR1 RPS19 SLC39A8 TFPT ZBTB48

Column: 41598_2023_30892_MOESM3_ESM.xlsx-GSE5281-Unnamed_617
Caption: infection (Fig. 1a and Supplementary 1). Pathway Analysis of upregulated genes showed AGE-RAGE and p5**3**  Supplementary Information 3
Genes (26): ARC ARPC4-TTLL3 BTRC CAPRIN1 COPG2 CTDNEP1 DBP DMAC2L DNASE2 DOCK1 FAM168A FLAD1 FOXK1 H2AC6 HPCAL1 IK LZTFL1 PFDN1 PRKAR2A RPS27L SFI1 SUPV3L1 TMEM87B TXNL4A ZNF777 ZNF789

Column: 41598_2023_30892_MOESM3_ESM.xlsx-GSE5281-Unnamed_618
Caption: infection (Fig. 1a and Supplementary 1). Pathway Analysis of upregulated genes showed AGE-RAGE and p5**3**  Supplementary Information 3
Genes (27): DENND3 DOCK2 FIGNL1 HIC2 KIFAP3 LATS2 MCPH1 MFF OSBPL8 PEX11B PGRMC2 PI4KA PPP2R1A PPP2R3C PPP2R5E PUS3 RAB5A RBKS RBX1 RFX1 RRAGC STYXL1 SUPT4H1 TLE3 TRAPPC12 TRIP12 TUFM

Column: 41598_2023_30892_MOESM3_ESM.xlsx-GSE5281-Unnamed_619
Caption: infection (Fig. 1a and Supplementary 1). Pathway Analysis of upregulated genes showed AGE-RAGE and p5**3**  Supplementary Information 3
Genes (27): ACAP2 AMZ2 CYP2R1 DDC DIDO1 H2AC6 MORF4L1 MPHOSPH8 NOM1 NSL1 PCED1A PFDN5 PIK3R1 PPM1E PRPF4 RABEP1 RBMS3 RECQL5 RPL36AL RPS7 SCAMP2 SEPHS2 SERTAD1 SIK1 TGOLN2 TOR1A ZSCAN2

Column: 41598_2023_30892_MOESM3_ESM.xlsx-GSE5281-Unnamed_620
Caption: infection (Fig. 1a and Supplementary 1). Pathway Analysis of upregulated genes showed AGE-RAGE and p5**3**  Supplementary Information 3
Genes (26): ARFIP1 CCDC47 DBT DDC EML3 HEATR3 ILF3 KDM5A LMF2 LRP8 NRXN1 OSGEP PDE6D PMS1 PRPF6 PUS1 RALBP1 RBM14-RBM4 RSU1 SIK2 THRAP3 TNS3 TOMM5 USP4 VAC14 ZNF706

Column: 41598_2023_30892_MOESM3_ESM.xlsx-GSE5281-Unnamed_621
Caption: infection (Fig. 1a and Supplementary 1). Pathway Analysis of upregulated genes showed AGE-RAGE and p5**3**  Supplementary Information 3
Genes (26): AMD1 ATP5F1E B3GALNT2 BUB3 CDK5R2 DENR GPM6A KDM2B KDM6A LIG3 LRP6 MDH1 OSBPL2 PFDN2 POLR2B PYCR3 RALGAPB RPS6 SOX4 STOML1 TFPI USP10 ZCCHC7 ZFYVE16 ZNF678 ZNF706

Column: 41598_2023_30892_MOESM3_ESM.xlsx-GSE5281-Unnamed_622
Caption: infection (Fig. 1a and Supplementary 1). Pathway Analysis of upregulated genes showed AGE-RAGE and p5**3**  Supplementary Information 3
Genes (27): ABCA3 ABCF2 AGFG2 DBI DHX34 DNAJB4 ERI2 HAGH IPMK KPNB1 LMO4 LZTFL1 MAPK8 MEGF9 MORF4L2 NCALD RBM6 RUFY2 SCAND1 SLC35A5 SPTBN4 STAT1 TCEANC TM2D1 TMEM121B TUT7 UFSP2

Column: 41598_2023_30892_MOESM3_ESM.xlsx-GSE5281-Unnamed_623
Caption: infection (Fig. 1a and Supplementary 1). Pathway Analysis of upregulated genes showed AGE-RAGE and p5**3**  Supplementary Information 3
Genes (26): ACSL1 ALG13 ATP5MC2 CHSY1 COG8 COPA DNAJB9 GMPR2 GNA13 LARS1 M6PR MDH2 MRPL24 MTO1 NDUFA12 PACRGL PEF1 PTCD3 STAMBP STPG1 SWI5 TBPL1 TEX264 TP53INP2 USP2 VAC14

Column: 41598_2023_30892_MOESM3_ESM.xlsx-GSE5281-Unnamed_624
Caption: infection (Fig. 1a and Supplementary 1). Pathway Analysis of upregulated genes showed AGE-RAGE and p5**3**  Supplementary Information 3
Genes (26): ADNP ARL3 ATF6B BAD BRAT1 BRD10 COG7 DCUN1D4 EIF1 GTF3A H2AZ1 HES1 IFRD2 NOB1 NPM1 PCBP1 POLR2L RITA1 SURF6 TP53INP1 TUFM UGP2 YBX3 YLPM1 ZCCHC9 ZWILCH

Column: 41598_2023_30892_MOESM3_ESM.xlsx-GSE5281-Unnamed_625
Caption: infection (Fig. 1a and Supplementary 1). Pathway Analysis of upregulated genes showed AGE-RAGE and p5**3**  Supplementary Information 3
Genes (26): AKTIP AP1G1 ARRDC2 BTBD7 CHD1L CRIPT DHX36 EMG1 FAM220A GALNT18 GMDS LRRC8D MATR3 MAZ MTMR2 PDXP POLDIP2 PRPF4 RABEPK RBM12 S1PR3 SAMD4B SLC35A2 SNRPC ZFC3H1 ZNHIT3

Column: 41598_2023_30892_MOESM3_ESM.xlsx-GSE5281-Unnamed_626
Caption: infection (Fig. 1a and Supplementary 1). Pathway Analysis of upregulated genes showed AGE-RAGE and p5**3**  Supplementary Information 3
Genes (26): ARL2 ATP5MC1 CHSY1 CLASP1 COG3 FAM161B GDAP1 GNA13 GSE1 H2AX IDH3B LRRC8A LSM5 MGME1 MRPL30 NYAP1 PACRGL PCBP2 SEC31A SPPL2A TANGO2 TASP1 THNSL1 TOB2 TTPAL UBE2G1

Column: 41598_2023_30892_MOESM3_ESM.xlsx-GSE5281-Unnamed_627
Caption: infection (Fig. 1a and Supplementary 1). Pathway Analysis of upregulated genes showed AGE-RAGE and p5**3**  Supplementary Information 3
Genes (27): COG3 COPRS DHX37 ERBB4 FAM168B H2AZ2 H2BC5 IARS2 ID2 LYRM2 METTL3 MYNN NUCKS1 NXF1 PPIL2 PRPF6 RBM3 RPRD1B RPS6KB2 SASH1 SNRPA TDP2 THADA THOC5 TNRC18 UBE2G2 WDR7

Column: 41598_2023_30892_MOESM3_ESM.xlsx-GSE5281-Unnamed_628
Caption: infection (Fig. 1a and Supplementary 1). Pathway Analysis of upregulated genes showed AGE-RAGE and p5**3**  Supplementary Information 3
Genes (25): ASCC1 CHMP4B CMSS1 CNOT4 CSNK1G2 EIF2B1 FLCN FOXO3 ILF3 INTS6 KLHDC2 METTL3 MRPL14 MRPS18A NT5DC1 NTSR2 OPCML PAIP2B PCED1A RBL2 RPS6KC1 SERBP1 TDP1 ZBED5 ZNF622

Column: 41598_2023_30892_MOESM3_ESM.xlsx-GSE5281-Unnamed_629
Caption: infection (Fig. 1a and Supplementary 1). Pathway Analysis of upregulated genes showed AGE-RAGE and p5**3**  Supplementary Information 3
Genes (25): ACAT2 ACSL3 ANKRD17 ATP6V0A1 CALM1 CHCHD2 COPA DBP EZH1 FAM120B H2BC5 KDM4B KLHDC3 KRR1 LRIG1 LRRC8B MORF4L2 MRPL12 N4BP1 RBL1 RCAN1 TCFL5 TINF2 XK ZNF764

Column: 41598_2023_30892_MOESM3_ESM.xlsx-GSE5281-Unnamed_630
Caption: infection (Fig. 1a and Supplementary 1). Pathway Analysis of upregulated genes showed AGE-RAGE and p5**3**  Supplementary Information 3
Genes (24): AUNIP CCNT2 CDK7 CHSY3 CNNM3 COA7 COG2 FIS1 FKBP2 FOXO1 GPR19 HPCA INTS12 INTS4 KLHDC4 NTMT1 NUCLEOLIN RUNX2 SAP30L SLC5A3 TCF7L2 TMEM9 TPRKB USP28

Column: 41598_2023_30892_MOESM3_ESM.xlsx-GSE5281-Unnamed_631
Caption: infection (Fig. 1a and Supplementary 1). Pathway Analysis of upregulated genes showed AGE-RAGE and p5**3**  Supplementary Information 3
Genes (26): ACAT1 ARF4 BCL6 BUB3 CCNT1 CPSF7 DNAJC24 ENY2 ESYT1 FBXL17 HAGH INTS6 NHP2 NIF3L1 OAZ1 POGZ POLQ PTPRN2 RBM6 SIK3 SLC12A2 TYW1 USPL1 VIRMA WEE1 ZCCHC8

Column: 41598_2023_30892_MOESM3_ESM.xlsx-GSE5281-Unnamed_632
Caption: infection (Fig. 1a and Supplementary 1). Pathway Analysis of upregulated genes showed AGE-RAGE and p5**3**  Supplementary Information 3
Genes (26): ARF1 ATP5PB CCDC167 CHCHD7 DHX29 FBXL15 GNPDA1 HACL1 HELQ INSIG1 KIF11 MAPK6 MYO6 PDE2A PGP SEZ6L2 SLC12A4 STOM STOML2 SUCLG1 TNPO3 UBE2D2 USP20 ZCCHC7 ZFP62 ZW10

Column: 41598_2023_30892_MOESM3_ESM.xlsx-GSE5281-Unnamed_633
Caption: infection (Fig. 1a and Supplementary 1). Pathway Analysis of upregulated genes showed AGE-RAGE and p5**3**  Supplementary Information 3
Genes (26): AMZ2 ANKRD11 ASXL1 ATF6B BUB3 CPSF1 CSE1L EMG1 FMNL2 FOXJ3 IDI1 LSS MAFG MTHFD2L PHACTR4 RAB39A RCOR3 REV3L SASH1 SH3GL3 SIK1 SNRPE SOCS7 TRAPPC11 XPNPEP3 ZNF251

Column: 41598_2023_30892_MOESM3_ESM.xlsx-GSE5281-Unnamed_634
Caption: infection (Fig. 1a and Supplementary 1). Pathway Analysis of upregulated genes showed AGE-RAGE and p5**3**  Supplementary Information 3
Genes (23): ATP6V0D1 BAX BRPF3 CASKIN2 CCDC51 CLASP1 CPSF3 ETFDH H2AC6 HIP1R INTS9 MAFF MANF OPCML PIGT POLR3A QSOX1 SNRPF SUPV3L1 TUT7 UBR4 ZBTB7A ZFPM2

Column: 41598_2023_30892_MOESM3_ESM.xlsx-GSE5281-Unnamed_635
Caption: infection (Fig. 1a and Supplementary 1). Pathway Analysis of upregulated genes showed AGE-RAGE and p5**3**  Supplementary Information 3
Genes (24): ARIH1 CBLL1 CCND2 CETN2 CMTM8 CSTF2 GFPT1 GGPS1 GPATCH2L HACE1 IQCK KDM4C LPIN2 MBOAT2 NRXN2 PIGP POLR3B SREK1 TADA1 TMCC3 TMEM129 UBE2D1 UQCC1 ZCCHC9

Column: 41598_2023_30892_MOESM3_ESM.xlsx-GSE5281-Unnamed_636
Caption: infection (Fig. 1a and Supplementary 1). Pathway Analysis of upregulated genes showed AGE-RAGE and p5**3**  Supplementary Information 3
Genes (24): ADNP CAPN7 CCDC124 CCSER2 DNAJA3 DNLZ EIF2S1 EMG1 EXOC6B GTF2E1 IL11RA MRPL36 MYL12A PDXP RFC2 SEC13 SLC25A37 SSBP1 STK11 TBCEL TNFRSF10B TPP2 UBC USP25

Column: 41598_2023_30892_MOESM3_ESM.xlsx-GSE5281-Unnamed_637
Caption: infection (Fig. 1a and Supplementary 1). Pathway Analysis of upregulated genes showed AGE-RAGE and p5**3**  Supplementary Information 3
Genes (20): COQ4 ECSIT ELP1 GLOD4 HAGH KASH5 LMO4 MAPK9 MRPL28 MYL12B RLF RNF181 RYR2 SECISBP2L SLC25A40 SNRK SNRPC TFCP2 UBC USP20

Column: 41598_2023_30892_MOESM3_ESM.xlsx-GSE5281-Unnamed_638
Caption: infection (Fig. 1a and Supplementary 1). Pathway Analysis of upregulated genes showed AGE-RAGE and p5**3**  Supplementary Information 3
Genes (22): ANTKMT ATP6V1H BAG6 CTH DIAPH1 FAM219B MDM2 MRPL23 PHPT1 PIGV PMPCB PTPN9 RBKS RPRD1B SLC7A11 TENM2 TPP1 TSC1 UGCG UGP2 WTAP ZNHIT2

Column: 41598_2023_30892_MOESM3_ESM.xlsx-GSE5281-Unnamed_639
Caption: infection (Fig. 1a and Supplementary 1). Pathway Analysis of upregulated genes showed AGE-RAGE and p5**3**  Supplementary Information 3
Genes (23): CLSPN DRG2 ERICH1 GFM2 HAUS2 INPP5F KCTD2 LONRF1 MRPL32 ORC5 PDE10A RAB5A SCFD1 SELENOO SMAP1 SNRPA SNUPN SUPT3H TUBGCP6 UBE2V2 VAC14 WASL ZNF689

Column: 41598_2023_30892_MOESM3_ESM.xlsx-GSE5281-Unnamed_640
Caption: infection (Fig. 1a and Supplementary 1). Pathway Analysis of upregulated genes showed AGE-RAGE and p5**3**  Supplementary Information 3
Genes (22): ACYP1 AP5M1 CHMP2A CRELD1 DNAJC7 EIF4G1 FKBP5 HLF KLHDC4 MLLT11 PIGX PMPCA PTPN2 RTN3 SACK1D SAP30L SCFD2 TPR VPS45 XPNPEP1 ZFAND2A ZNF653

Column: 41598_2023_30892_MOESM3_ESM.xlsx-GSE5281-Unnamed_641
Caption: infection (Fig. 1a and Supplementary 1). Pathway Analysis of upregulated genes showed AGE-RAGE and p5**3**  Supplementary Information 3
Genes (22): ABTB1 ATP6V1D CCDC148 COPE CPSF7 DVL2 ENY2 FAM120A KIF13A KPNA4 LCN12 MCM7 MYD88 PDIA6 PDXP PGRMC1 POLR1A PPIL3 PPP2R2B SLC25A36 TRMT112 ZNHIT1

Column: 41598_2023_30892_MOESM3_ESM.xlsx-GSE5281-Unnamed_642
Caption: infection (Fig. 1a and Supplementary 1). Pathway Analysis of upregulated genes showed AGE-RAGE and p5**3**  Supplementary Information 3
Genes (23): ACACA AK2 CCNJ CPSF6 EDRF1 EXOSC4 GNA12 GRIN3B GSE1 HSPA9 KCTD7 KDM5A KPNA2 MCM4 MCM8 MUC1 REV3L RGS12 SAFB2 TMED4 VEZT ZNF652 ZNHIT3

Column: 41598_2023_30892_MOESM3_ESM.xlsx-GSE5281-Unnamed_643
Caption: infection (Fig. 1a and Supplementary 1). Pathway Analysis of upregulated genes showed AGE-RAGE and p5**3**  Supplementary Information 3
Genes (21): BFAR CBX5 CCDC47 DNAJC8 EDN1 EIF5 ENHO FAM161A H3C2 ITPR1 MAP3K20 MCU MYLIP PDE7A POC1A PPP2R3C RAB6A SCFD2 SERTAD1 TUBA1B ZNRD2

Column: 41598_2023_30892_MOESM3_ESM.xlsx-GSE5281-Unnamed_644
Caption: infection (Fig. 1a and Supplementary 1). Pathway Analysis of upregulated genes showed AGE-RAGE and p5**3**  Supplementary Information 3
Genes (21): CBX3 DNAJC16 ELMO2 KDELR1 KLHL21 LCORL NCOA2 PAXBP1 PCED1A POMT2 PRMT8 PSMG3 RALGDS SCAND1 SKIL TARS1 TMEM43 TYW1 VPS33A ZMYND8 ZNHIT6

Column: 41598_2023_30892_MOESM3_ESM.xlsx-GSE5281-Unnamed_645
Caption: infection (Fig. 1a and Supplementary 1). Pathway Analysis of upregulated genes showed AGE-RAGE and p5**3**  Supplementary Information 3
Genes (21): AVL9 BANP CD58 CRLS1 CSTF1 EIF2B2 EIF2S1 H2BC5 HDAC4 HES1 IL17RD KLHL22 NAGPA NKRF NXT1 PHB1 POC1A PREP SLC35B1 STARD3NL VPS33B

Column: 41598_2023_30892_MOESM3_ESM.xlsx-GSE5281-Unnamed_646
Caption: infection (Fig. 1a and Supplementary 1). Pathway Analysis of upregulated genes showed AGE-RAGE and p5**3**  Supplementary Information 3
Genes (21): ABRAXAS1 ACAD9 AP3B2 ARF3 ATP6V0A1 AZIN1 BUB3 CHMP2A CISD2 EXOSC3 HMMR MAPK1 MLEC NELFCD NXT2 OSBPL2 PRP4K RAB1A RBM3 SCPEP1 TXNDC11

Column: 41598_2023_30892_MOESM3_ESM.xlsx-GSE5281-Unnamed_647
Caption: infection (Fig. 1a and Supplementary 1). Pathway Analysis of upregulated genes showed AGE-RAGE and p5**3**  Supplementary Information 3
Genes (22): CCNC CCT7 COQ6 DTX4 IL17RA KDM4B LEPROT MRPL4 NCOA4 PDSS1 PPP2R2A PPP2R5E PTBP1 RBX1 STXBP5 TAF4B TMEM184A TRAPPC9 UPF2 VPS26C ZCCHC2 ZNF251

Column: 41598_2023_30892_MOESM3_ESM.xlsx-GSE5281-Unnamed_648
Caption: infection (Fig. 1a and Supplementary 1). Pathway Analysis of upregulated genes showed AGE-RAGE and p5**3**  Supplementary Information 3
Genes (21): ACAP2 CEBPB COPE COQ4 DNAJC27 HES1 INTS14 JPT1 LSM14A LYPLA1 MINK1 MRPL2 NACC1 PAK2 PIGN RBM6 RPS15 SYNJ1 VASP ZDHHC2 ZNF526

Column: 41598_2023_30892_MOESM3_ESM.xlsx-GSE5281-Unnamed_649
Caption: infection (Fig. 1a and Supplementary 1). Pathway Analysis of upregulated genes showed AGE-RAGE and p5**3**  Supplementary Information 3
Genes (21): BUB3 CDK5 COMMD6 DIAPH1 DPP3 GATD1 HDAC1 HEXA KDM5A MAPK1IP1L MPPED1 PNN RBM14-RBM4 RBM28 RIPK2 SRPK2 SUMO3 TPR WEE1 ZDHHC3 ZRANB2

Column: 41598_2023_30892_MOESM3_ESM.xlsx-GSE5281-Unnamed_650
Caption: infection (Fig. 1a and Supplementary 1). Pathway Analysis of upregulated genes showed AGE-RAGE and p5**3**  Supplementary Information 3
Genes (20): AKTIP CCT4 CNOT1 DTNB KIF18B KPNB1 MAPK6 MCUR1 ME2 MRPL39 MRPS7 NME7 NSUN2 PDHB PGPEP1 RASSF3 RPS19 SLC35E1 TDRKH UBR5

Column: 41598_2023_30892_MOESM3_ESM.xlsx-GSE5281-Unnamed_651
Caption: infection (Fig. 1a and Supplementary 1). Pathway Analysis of upregulated genes showed AGE-RAGE and p5**3**  Supplementary Information 3
Genes (20): ARL3 ATP5MC1 CASKIN2 DGCR2 FAM53B IMMP1L IQCK KAT5 NAA40 NPM1 NSL1 PGAM1 PIGZ RHEB S100PBP SAFB2 SYNRG TLR9 TNPO2 ZSCAN2

Column: 41598_2023_30892_MOESM3_ESM.xlsx-GSE5281-Unnamed_652
Caption: infection (Fig. 1a and Supplementary 1). Pathway Analysis of upregulated genes showed AGE-RAGE and p5**3**  Supplementary Information 3
Genes (22): CHD9 COA7 COPE CPD DENR EEA1 KDM4C LIF LMF2 MAP2K7 MAPKBP1 MAPRE3 MAZ MRPL49 MRPS9 RPS27 SLC12A7 SNAPC5 TRAPPC6B UBC VPS37C YIPF3

Column: 41598_2023_30892_MOESM3_ESM.xlsx-GSE5281-Unnamed_653
Caption: infection (Fig. 1a and Supplementary 1). Pathway Analysis of upregulated genes showed AGE-RAGE and p5**3**  Supplementary Information 3
Genes (21): ANKRD28 ARL1 ARNT CNOT3 CSDE1 DNLZ HECTD2 KAT7 KDM5B LAMC3 MAPT MYH10 NTMT1 PLA2G12A RSRC2 SEC63 SIRT5 TMEM97 TUBA1C UBAC1 WEE1

Column: 41598_2023_30892_MOESM3_ESM.xlsx-GSE5281-Unnamed_654
Caption: infection (Fig. 1a and Supplementary 1). Pathway Analysis of upregulated genes showed AGE-RAGE and p5**3**  Supplementary Information 3
Genes (22): CRELD1 EIF2B4 HECTD4 MAFF MTR NIPA2 PAQR8 PAXBP1 PDCD6IP PDZD7 PFDN2 RAD23B RNPS1 SGK1 SLC2A1 SNAP91 SRRM2 THADA TMEM91 TOPBP1 TUBA1B UBE2G2

Column: 41598_2023_30892_MOESM3_ESM.xlsx-GSE5281-Unnamed_655
Caption: infection (Fig. 1a and Supplementary 1). Pathway Analysis of upregulated genes showed AGE-RAGE and p5**3**  Supplementary Information 3
Genes (22): CHTOP CKLF COG8 CORO6 DNPH1 DYNLL1 GPX1 KDM6A KRCC1 POLR2D PPP1CA RABEPK RBKS SCAF11 SFI1 SLC25A17 SMAD2 TECPR1 TLR4 TMEM44 TPP2 ZFYVE26

Column: 41598_2023_30892_MOESM3_ESM.xlsx-GSE5281-Unnamed_656
Caption: infection (Fig. 1a and Supplementary 1). Pathway Analysis of upregulated genes showed AGE-RAGE and p5**3**  Supplementary Information 3
Genes (22): ADCK5 BCL2L13 CPT1C DOT1L DRC8 EIF2B3 ENTPD5 GPAM KLHDC3 MAFK MAPK1IP1L MRPL45 NSDHL PLEKHG2 RAB28 RAB7A RPAIN SEC61A1 SLC25A19 SNAPC5 STOML2 TMEM97

Column: 41598_2023_30892_MOESM3_ESM.xlsx-GSE5281-Unnamed_657
Caption: infection (Fig. 1a and Supplementary 1). Pathway Analysis of upregulated genes showed AGE-RAGE and p5**3**  Supplementary Information 3
Genes (22): ADSS2 AMER3 BCL7A CBX5 CLIC4 DET1 DPY19L4 H2AZ2 IBA57 NIF3L1 PIK3C3 PPP1R3E PSMD4 PSMD9 PTGR2 RITA1 SH3BGRL2 SPRED2 STK35 STOML1 TPP1 ZFP91

Column: 41598_2023_30892_MOESM3_ESM.xlsx-GSE5281-Unnamed_658
Caption: infection (Fig. 1a and Supplementary 1). Pathway Analysis of upregulated genes showed AGE-RAGE and p5**3**  Supplementary Information 3
Genes (21): ATG101 BDP1 C2CD5 CCNO COPS8 CPSF3 DFFA GFM1 LSM7 MNT MPRIP POR RBFA RETREG2 SLC35A2 SLC38A12 SUMF2 SUPV3L1 UBE2Q1 WIPI1 YIPF6

Column: 41598_2023_30892_MOESM3_ESM.xlsx-GSE5281-Unnamed_659
Caption: infection (Fig. 1a and Supplementary 1). Pathway Analysis of upregulated genes showed AGE-RAGE and p5**3**  Supplementary Information 3
Genes (20): BCL7B DENND10 DMAC2L FAM222B FYRD1 IARS1 KIAA0513 MGME1 MIDN NONO PGRMC2 PSMD7 RAB5A RNFT2 THRAP3 TMEM8B UBXN1 USP30 ZNF668 ZNF839

Column: 41598_2023_30892_MOESM3_ESM.xlsx-GSE5281-Unnamed_660
Caption: infection (Fig. 1a and Supplementary 1). Pathway Analysis of upregulated genes showed AGE-RAGE and p5**3**  Supplementary Information 3
Genes (22): CNOT8 DNAJC14 E4F1 EP300 FAM168A KATNB1 L3MBTL3 MAP3K11 MZT2A NGDN NPTN POLH PPIL1 RFT1 RIPK2 SAMM50 SCEL SH3KBP1 TSN ZCCHC10 ZFYVE27 ZW10

Column: 41598_2023_30892_MOESM3_ESM.xlsx-GSE5281-Unnamed_661
Caption: infection (Fig. 1a and Supplementary 1). Pathway Analysis of upregulated genes showed AGE-RAGE and p5**3**  Supplementary Information 3
Genes (21): ACTL6A ASPH BANF1 BCL2L2 FKRP FOXK2 GFM2 H1-2 HILPDA HSPA2 PEX11B PFDN1 PSMA3 PSMD5 PURA RPS6KC1 RSL24D1 SCAND1 STARD9 TIA1 YWHAH

Column: 41598_2023_30892_MOESM3_ESM.xlsx-GSE5281-Unnamed_662
Caption: infection (Fig. 1a and Supplementary 1). Pathway Analysis of upregulated genes showed AGE-RAGE and p5**3**  Supplementary Information 3
Genes (22): ARHGEF10 AZIN1 BCAP31 CUX2 DR1 EIF4G1 FAM120B GLIPR1 H2AZ1 HSD17B12 IDH3G MCM7 PFDN2 PIK3R1 POLR1B PSMA2 RFX2 SIRT5 SLC30A6 SUCLG1 XYLB ZFAND2A

Column: 41598_2023_30892_MOESM3_ESM.xlsx-GSE5281-Unnamed_663
Caption: infection (Fig. 1a and Supplementary 1). Pathway Analysis of upregulated genes showed AGE-RAGE and p5**3**  Supplementary Information 3
Genes (22): ADPGK CDC42EP4 DNAJC8 EMP2 GABRD H2AX HECA HSD17B10 KRR1 MTREX NFKBIA NPM1 OSCAR PCED1A PTTG1IP RBM14 SLC35F5 SRD5A1 WDHD1 WRAP53 ZFYVE21 ZMYM4

Column: 41598_2023_30892_MOESM3_ESM.xlsx-GSE5281-Unnamed_664
Caption: infection (Fig. 1a and Supplementary 1). Pathway Analysis of upregulated genes showed AGE-RAGE and p5**3**  Supplementary Information 3
Genes (21): ANTKMT ATP6V0D1 CCDC47 DICER1 ELOVL6 FBXL18 GUK1 HES6 LEPROTL1 LRP8 MYEF2 NKAP RBKS RBM18 TMEM106C TNFRSF10B UBE2J1 URB1 YIPF3 ZNF512 ZNF771

Column: 41598_2023_30892_MOESM3_ESM.xlsx-GSE5281-Unnamed_665
Caption: infection (Fig. 1a and Supplementary 1). Pathway Analysis of upregulated genes showed AGE-RAGE and p5**3**  Supplementary Information 3
Genes (21): ABHD14A CCNG1 DIDO1 DYNLL1 EEF2 GEMIN7 HDAC4 IQCH KIF13B MIER3 PELI1 PIK3C2A RFX1 RPRD2 SAP30L SELENOO SLC25A27 SLC31A2 SRA1 STXBP3 TMEM80

Column: 41598_2023_30892_MOESM3_ESM.xlsx-GSE5281-Unnamed_666
Caption: infection (Fig. 1a and Supplementary 1). Pathway Analysis of upregulated genes showed AGE-RAGE and p5**3**  Supplementary Information 3
Genes (21): CCSAP CHMP2A CSTF3 ESYT1 ETFDH FAM120A GFER HDAC5 LHFPL4 PCBP1 PEX2 PIGF PPP6C PSMD12 SEC61G SFT2D3 SLC25A29 SND1 SUPV3L1 VAV3 ZC3HC1

Column: 41598_2023_30892_MOESM3_ESM.xlsx-GSE5281-Unnamed_667
Caption: infection (Fig. 1a and Supplementary 1). Pathway Analysis of upregulated genes showed AGE-RAGE and p5**3**  Supplementary Information 3
Genes (22): AP1G1 ASXL1 CHMP1B DLD EML2 ERI2 HNRNPLL KLHL12 MCM7 PDXP PEX1 PLEKHH3 PTGR2 PXMP4 RBL2 SCAMP3 SLC25A28 TARDBP TUBGCP5 TYW1 XPO7 ZCCHC24

Column: 41598_2023_30892_MOESM3_ESM.xlsx-GSE5281-Unnamed_668
Caption: infection (Fig. 1a and Supplementary 1). Pathway Analysis of upregulated genes showed AGE-RAGE and p5**3**  Supplementary Information 3
Genes (22): ATP1A1 ATP6V0B DDX19A DYNLRB1 EML4 GPCPD1 MAD2L1 MCM8 MDM2 MYL12A PDSS1 PIGC PIGH RAB14 REPIN1 RPF2 SCAMP3 SIN3A SORBS1 UBXN8 ZNF627 ZNF703
